Paper: PMC3996079
Source: Rummagene, which extracts columns of genes from supplementary tables. Genes are given as human symbols even where the study used another organism, and not in the table's order.

Column: 2052-1847-6-6.nxml--Unnamed_1
Caption: FOS, IFIT1, and PDK4 showed significant changes (FC > 1.5, FDR <0.05) (See Table **3**)  Genes with significantly increased expression levels in active (TRAIN) vs. sedentary (CON) individuals (FDR <0.05)GeneCMKLR1FOSIFIT1PDK4---FCRL6GPR56HSPA6IFNGIL1BKLRC3MIR15A
Genes (10): ADGRG1 CMKLR1 FCRL6 FOS HSPA6 IFIT1 IFNG IL1B KLRC3 PDK4
